Source: Rummagene, which extracts columns of genes from supplementary tables. Genes are given as human symbols even where the study used another organism, and not in the table's order.

Genes (2488): POU3F1 CD40LG H3C14 H2AZ1 CALHM5 ZNF48 DNAH1 FDFT1 BEAN1 SEMA3C ENPP6 SALL2 LIPE MCM10 RFC2 TRPV6 SPRR2E TP53BP1 HUNK DOK4 KCNK7 CLSPN PRICKLE4 ZFP30 LHX5 SLC47A2 MBOAT2 DRC9 BCL9L RPA2 MN1 WRAP73 SUGT1 TBX6 CLDN2 CFAP210 TGFBR2 FOXD3 C17orf67 AKR1B10 CD59 SBK1 TOP1MT VHL RRAS2 STXBP5 TGFA SKAP1 CXCL14 GNRH1 SLC9A4 MTUS1 EYA2 TAS2R14 MTBP ANKRA2 MEFV GPBP1 TAF9B NFKBID RAB26 CST6 KCTD21 HSD17B12 KIF23 NUDT16 FGFBP1 DENND4B DCST2 ZFP3 TCF7 HSD17B2 MBOAT1 NDFIP2 MCMDC2 ECI1 RCC1 NCAPH ZNF525 CNGB1 CEBPB ITPRIPL1 TIA1 ZNF541 SYK ZNF780B KCNQ1 MMP10 RNF207 DHRS9 MMP3 COL9A2 LPCAT1 PPIF TMCO4 LNP1 ZNF566 FBLN1 EMP2 ASTN2 CERS3 SGPP1 SELENBP1 SVIP FNDC8 KRT19 KLHL26 POLA2 ERAP1 DKK1 NR2C2 TMSB10 BRIP1 LGALS9 INTS10 B3GAT2 MUCL1 ARHGAP19 SIGIRR FAM241B EIF2B2 C11orf87 ERCC6L SMYD4 HTR7 NSUN3 ARGLU1 POC1A TSPYL2 CARD10 RSRC1 CIP2A SLC24A2 SFMBT1 POTEF PIR CDCA2 TXNDC16 NUGGC EPB41L2 CHST14 MCM6 PTS ABHD11 CBFA2T2 EXO5 LMX1B PODNL1 TMEM151B ALMS1 IL11 PAXBP1 ZNF718 EIF1AY HSPH1 CBX6 MTX3 TNC CEP19 AKR1E2 DHFR RHBDL3 P2RY8 IFRD2 SERPINH1 SPRR4 SAMD9 BNIP3 DIPK2A WTIP SERPINE1 CNFN FADS2 FBXO5 AMOTL1 SPAG5 CHML ADGRG2 SPRY4 TGFB1 LIG1 OGFRL1 SLC34A3 HAL RIC3 CSAD GALNT18 VEZF1 IVL FOXRED2 HMGB2 PXYLP1 TCEA3 RPL29 ZBTB48 RHOB CEP152 WDR97 ADAP2 TUBGCP3 PLCD1 PGAP4 CGB5 GCK SLC60A1 ZNF182 MCM4 NTS DBP RNASE7 POLD3 C9orf72 MAT2B CD44 CYP2E1 DNAH11 ZFP62 ADARB2 RAD51AP1 CIT CRABP2 CEP250 SLC25A30 LOC728743 PFKP TEDC2 REV1 UPP1 FXYD5 N4BP3 FANCB PAX1 MYO1D DYRK1A SLC25A4 KNTC1 TTBK1 IQCN PPM1N PNMA3 E2F7 LY75 CITED4 AOPEP CREBRF N4BP1 PTTG1 RABL2A PCDHGC5 METRNL ZWILCH SYNE4 CENPU LENG8 FOXC2 POLE2 WNT7A TMEM220 HOMER3 SLC34A2 HOXA1 H2BC11 HAUS5 GAS2L3 PMAIP1 TOR3A LONRF1 GJB7 RAPGEF3 HRCT1 HOXD9 DCUN1D5 FAM110C ZNF280D CHRNA7 TMED1 NSUN7 WIPF3 CASP1 TRMT61A DHDH SLC1A2 FOXF2 LGI2 TSSK6 SERPINB1 CCNT1 MORN1 KIF4B ZWINT KIF15 PCLAF TUBB3 GLUL ARRDC4 MSH6 EHD4 CCNL1 ETV2 FOXE1 ZNF606 TMEM150A CYB5R1 GJA1 NKTR ATXN7L2 XPC DRC8 STIL EBF4 FRRS1 CENPL ESCO2 PYGB CEP68 DHRS7 RAD54B CHCHD6 RRAGD TMED3 LPCAT2 LOXL2 RAB31 RNF168 KRT8 B9D2 NOCT KLK10 SH3TC2 CNIH2 BTBD8 SSTR5 BICRAL ZNF594 RNASE10 CCDC110 EN1 RPL3L SPC24 RNF138 ARHGEF33 NR4A2 TOP2A MANSC1 ADAMTS17 SLC38A2 CALML4 FMNL2 DGKE KIF4A CFAP20DC SH3RF3 PNMA8B PORCN MAP7D1 GSTO1 FAM184A COMMD2 C5 ZFP14 EIF4A1 SPACA4 PHLDB1 APCDD1L RUMY2 KIFC1 MUTYH PFKFB1 ZNF577 ITGA5 UNC93A FIRRM OTUB2 BACH2 SRRM5 ARHGAP4 GCSAM ACACB ANO10 MNX1 ISOC1 HSPBAP1 GALNT3 KLK8 TRIM59 EFHC2 SP110 USP9Y LYLDT1 IGFL1 BRF2 IRAG2 PPBP ENO2 ZNF169 DNMT3A CDCA7 TIGD7 SOX30 ENAH SHE KRT10 AGTPBP1 ZPR1 PCNT DIS3L PI15 NTRK2 SQOR FLG2 MSRB1 SNX19 KATNAL2 ANXA13 LYPD6 SIRAL2 DSN1 LIPN PPM1D PGAM1 QTRT2 ZNF117 BCL2L15 RMI1 SCG5 CCBE1 ZNF84 SLC24A3 NUP62CL S100A10 NLRP10 IRS1 SIAE MMP13 SLURP1 DEFB103B HMGXB4 CFAP92 HAAO F3 SPRYD3 ABCA2 NFYB SHOC1 CLEC17A DNMT1 PRR19 TRIM45 RAB19 NEMP1 PRSS16 GRIN2A RINL PSIP1 FURIN ORMDL3 STAG3 TSKU TLN2 SLC27A4 PROCA1 CACNA2D1 GPR15LG MACIR ASH2L ARHGAP24 SPDL1 PIEZO1 PLCB3 ELF3 LETM2 TLR5 MED12L ABHD10 NUDT1 NFIC TCEANC PTBP2 CD276 ZNF556 SMIM8 ABCG4 ZNF546 NT5C3A ATOSB CTTN CCP110 TMEM168 FANCC PSMC3IP CEP70 FAM20B RPL22L1 NEO1 PMEPA1 WDR7 LHX2 TTC28 ABCD2 NNT VWA5B2 PTN MESP2 GSDMC RPS6KA4 ZBTB12 MDFI CDKAL1 USP2 AS3MT SREBF1 NDC80 EFCAB11 ALDH5A1 CHRNA9 IGFL2 ABCA4 COCH POU5F1 LARGE2 RIBC2 ZBTB42 AKNAD1 EFNA3 NSMF S100A7 CENPN CBX7 EIF5AL1 CDR2L CLDN7 EBPL SSH3 ENTPD7 RAB28 PLAC8 CNNM3 RAPGEF6 IRX6 ASPRV1 FJX1 KLF10 RDH12 CBX5 GPC2 AFF2 PGAP1 SNCB APOBEC3F IQGAP3 HHAT CIDEA TRAF3IP2 MT1E FHL2 STK33 PLA2G4E PERP IL17RE KIF18B LRRIQ3 PIF1 LRRC75A OCA2 VARS1 CAMSAP1 TUBA1C TXNDC17 DUT CR2 NSD2 SPOCK1 ZNF620 SMC3 C2CD4D CHDH MNS1 GPR153 NTSR1 PLD2 B3GALT5 BCL9 ITM2B TGM4 DNASE1 IFI6 OAF PKN3 CIMAP2 ELMO3 PTCH2 RALGPS1 SGO1 DUSP14 PHIP DCLRE1A RFC4 IFITM3 ABCC5 TMEM74 PHF12 KLHL15 LRFN4 F2RL3 FRAT2 VSIG10 MTARC2 MEIS1 MAP3K14 FERMT1 OTULIN ARK2C TUBA4A H2AC8 KLK7 PLEK2 MCM8 ATAD5 IGSF9 TMEM255A SPICE1 RNF183 ORC1 NMU RAG1 GFUS TPT1 SAP30 BCHE RAD51C ICA1 HYAL1 TREM1 COL12A1 FANCE SGMS2 INHBA TRAF2 MPHOSPH6 UNG PARP16 OTUB1 TULP3 SCIN BCL3 LIN54 KIF11 ANKRD36 MTMR2 ZNF302 SNAI2 STMN1 SMAD4 SLC7A1 CEACAM19 TRAIP UTY TMBIM1 RNF130 LIMS3 GDF9 MTARC1 LRRC59 TRPV1 BCL11A ZFP37 HROB ZNF41 IQCH MTMR8 FBLIM1 ZNF782 MYBL2 TNNT2 ZNF100 CEP63 AGL PIGZ MESP1 LMAN1 SLC25A39 PHC3 TMEM38B TADA2A SUSD4 SYNJ1 PLAAT2 ADAMTS15 CALB2 ZNF517 UCHL3 VAT1 RBL1 CDNF BDKRB1 NRBF2 ZC3H6 TSPOAP1 HJURP SMC2 LIMA1 MCF2L TMEM45A SYNGR3 GINS4 EML4 IKZF4 RAB38 ALX3 TG PITPNM2 MGME1 ZNF367 SPDYE1 HOXC13 SSX2IP PI3 RBBP7 CLGN IGFBP6 SLPI MMP1 RRS1 CTDSPL2 KRABD2 GIPC2 ZDHHC2 SIX2 COL4A6 TFRC HADH WFIKKN1 ZNF221 CYSRT1 FXYD6 OXER1 KRT14 NCAPD2 GDPD2 RYR1 DTX2 ARC TIMM8B ZNF529 HELLS CCDC163 ZNF76 BMF ZGRF1 ZXDA TMEM71 BCOR ADAMTS20 KPLCE ALOXE3 ESPL1 INKA2 BAK1 SAXO6 AJM1 ROBO4 GALNT6 CLDN3 CDK19 PAPPA MNMIP1 WDR6 CBARP ABI3BP PRIMA1 SOWAHA ZNF260 PDIK1L C9orf40 FST CCDC28A MYBL1 STXBP6 CLTCL1 MIS18BP1 MEPCE TBC1D31 USP1 TROAP UPK1A ZNF345 MORC4 CRACDL IL34 CFAP58 PRSS12 NOTCH1 TTF2 PPARGC1B ZBED3 IPCEF1 ZNF396 REEP6 TNFAIP2 PBK LRIG1 KRT15 PINK1 BMP3 KDM8 SLIT1 NR1D2 PRH1 PHGDH FAM117A ZNF75A FAM221A MBD4 APBB2 PNLIPRP3 ATP6V0E2 NCKAP5 TUBB2A ALDH1L2 C21orf58 NRIP2 BRI3BP SUV39H2 GRN CARD18 GJB5 ZNF33A PLIN3 DTD2 CHORDC1 ITGA3 KANK4 CASP2 TNFSF15 KCNE2 EFNB2 NKX2-5 CCDC191 RBM15 KCTD3 TP73 CYB5R5 SUCLA2 ZNF799 PRSS36 UPB1 MSH2 CORO2A WEE1 OPHN1 TMPO CASP4 WNK2 TIPIN FOLR3 RUNDC3A LTB CLCA2 LGALS9B TMEM87B CBLC CATSPERZ ELF2 MAP4 NFE2L3 USP49 MROH7 S100A2 HECW1 EME1 TMEM97 CTSC EZH1 ZNF81 STON2 DCUN1D3 CYP4F22 C2orf15 FLRT3 MKI67 PYCARD KRABD3 SH2D4B GEN1 THAP10 ONECUT2 H2AZ2 RNF217 ROBO2 ZBTB18 SLC35E4 CTTNBP2 SIRPA ACP7 CBS ACER3 CENPK PKP3 GPR158 SLC1A1 CDH8 IL38 DKK3 ARNT2 ARL17A IRX2 DNHD1 UNC119B PRDM15 TTC7B C2CD4B SC5D RPRD1A DONSON ZNF550 SUSD3 RDX ADRA2B KIRREL1 CMKLR2 CLDN1 CAV1 ARTN MGAT3 CLTB CORT KCND1 FSTL3 EI24 SPRR2B ARSI TLL1 PLSCR3 PRELID2 ELK3 IL18 MYOM3 FBXO25 MEI1 S1PR5 HCAR3 NT5M SLC6A15 ZMYND10 PARM1 CPAP CES3 MCM2 TAF1 PRIM2 RTN4 MPHOSPH9 PAQR5 PTPRD CLIP4 SLC33A1 PGPEP1 SLC6A2 PIGX ZFAND4 CCNO KLK13 CEP164 TMPRSS3 GTSE1 IFT80 ZNF236 ITGA2B IKZF3 KLB FOXD4 CDT1 RBMXL1 ACP6 PIK3CB DET1 SLF1 NUP155 UBE2T RASSF9 PARP1 KSR1 PAEP ADCY6 CDH13 NRP1 ARL4D ATAT1 FMO3 TUBA1A SEC11C MYC INTS6L PCDHB16 UFSP1 EXO1 SUN2 SLC6A16 MCM3 COQ10A SBSN PASK TIMM21 IL12A POTEM CRYGS KRT1 ZNF181 DZIP3 L3MBTL1 CASP9 STARD10 BMP8B PROC CHAF1B APOBEC3C GPR75 KMT5C ZDHHC23 BDKRB2 ZNF862 SERPINB5 KHDC4 CD151 JPT1 MTHFD2L NINL TEX29 FSTL4 ZNF461 PAX6 STAG1 SNPH SLC35F6 ANKRD36B SMOX SPON2 FNDC11 TYK2 PLEKHN1 TESK2 SRSF12 CCNB2 TMEM154 UNC5CL MND1 ZFY DHRS13 CEP170B MYOF SORCS2 FAM89A PCSK7 MDM2 DISP3 TOPBP1 BRME1 PRKAR1B ALOX12B RFC5 ACOT4 FOXA1 NASP FGFR2 MELTF SLC25A23 IZUMO4 CASP14 OBSL1 PPP1R12B SLC5A1 SMARCA2 SPRR1B SANBR TRIM2 ZNF554 ZSCAN31 PIK3R4 SOX2 FAM81A TREX2 PPCDC PTGFRN RTTN AMIGO2 C4orf46 FAM184B SNAPC5 GDA ZNF571 SYCE2 TUBD1 LGALSL PPP1R14C HMGN3 PDGFA ANKAR C19orf33 EPB41L4A EIF2AK3 SYT2 ITGA6 SLC4A3 CFAP44 PPARD FSCN1 GGA2 ZAN CST3 SOX6 ABHD8 ZSCAN16 IL36B PLPPR2 FBXO43 TYMS GRPEL1 ZNF619 AUNIP ZNF443 POGZ TRIM52 ZC2HC1C C1orf116 RTKN2 FRS3 ZC2HC1A LSG1 CFAP91 CCDC14 IL31RA PDPN GLIS1 QRICH2 PCM1 IL36RN TMEM116 LAMA1 IMPDH1 ENDOD1 RNF43 USP37 UBD SP140L HOXC11 IFIT1 PRNP DMRTA2 DYNC2I2 LURAP1 RGMA NEIL3 PTK6 MET HOXA3 MGA RPP25 MIS18A RFC3 DHX40 RPS25 PM20D2 SPIB GRIN2C IFT27 FAM222A SLC10A5 PAX5 PLA2G2D SPTSSA EID3 SFI1 MLLT6 CATSPER3 LHX1 KRT16 CEP85 NPNT RCOR1 SHC1 PARPBP CHPT1 CRBN OIP5 DCP1B PPP1R3F HMOX2 OARD1 SCRN1 CCNB3 CYP39A1 ASB9 PRRT3 ERI2 E2F1 ZNF214 REXO2 CLMB SLC7A11 CD19 PHF1 IGFN1 KIF27 SNX31 MBTD1 SKA1 GABARAPL1 TDRKH HLF SEPSECS ECT2 FAM111B ZNF445 WDR90 DLX3 ARHGEF26 SLC35A5 FAM161A RAD51 RIC8B KCNJ11 POMGNT2 CCL28 TCP10L HKDC1 KLC3 RMI2 B4GALT6 NR1I3 KCNF1 ACTL6A HMGA2 KLF7 TNFRSF1A GSDME TTK CNTD1 ZNF605 PCDHGC3 TRMT2B FBXL14 GKAP1 PTHLH NEXMIF ALG6 TFAP2A BOK RHPN1 TACR2 KDM3A TNFRSF13C CCNE2 DDX60L AGAP3 IGF2BP2 E2F8 FAM25G DDX59 FUZ SLC2A4 JADE1 DAGLA SFN PCDHGB1 SLC35C1 NCAPG2 CCNF FANCI SLC33A2 CEP192 TDRD10 IL17RB CREB3L4 DDB2 CDK1 TREX1 SRGAP3 ALDH3B2 RASEF APOO ING4 PAQR8 HMGN5 RUMY4 MAP3K20 CIDEB LRP6 CD164L2 C1QTNF3 PATZ1 ACTN1 DERL3 NAALADL2 ITPRIP PCDHGA1 PCDH7 EPGN ZNF808 KLC4 GPAT2 CDK6 PSORS1C1 SUGCT IFT172 GATM TPM1 CDK20 CEP78 PCDHGA2 PGLYRP4 FANCD2 CHPF LPAR5 CAP1 NCAPH2 IPO9 ZMAT3 HAUS1 PROSER3 SH2D4A RHEBL1 RECQL4 DYNLT2 COL28A1 NUDT6 DGKB EEIG2 FIGNL1 ZNF365 GLI1 EHD2 GLS SCML1 PNISR APOBEC3B SLC7A5 CUL9 PAN2 PRC1 JUP CDIP1 QSOX1 KRT6A BARD1 S100A7A CA11 L2HGDH ASPM VAMP1 RIBC1 GSDMA HIPK2 IQCB1 GDPGP1 FBXO4 BCAT2 ERO1B HTRA1 SMC4 PTGER4 TTYH3 PTPN18 PPARG FAM3B APCDD1 CDC42EP4 SEMA4D BFSP1 BSN RNF222 TCAF2 CEP95 NRIP1 ZNF354C MSX2 DEGS1 BOP1 FANCG BCAR3 MYO18A IGLON5 PHF13 SPRR2D APLP2 DMC1 CLMP TSSK4 EFR3B CYP2D6 GOLGA7B POLH UBTD1 ERMAP CCDC92 SULT2B1 ENDOU H4C14 FAM53B RAD9B ZNF527 KCNC3 POLD1 POLR2L GOLGA8A POC5 CDKN2D NPR3 PDZD8 C21orf91 TM4SF19 VPS26B EVA1A ASB2 ZNF292 FAN1 CERCAM RGS20 CPA4 SEC14L2 TRPV4 HERC1 LAMA3 PGBD2 TUBB6 WDR31 LIG4 ANKLE1 MTRFR CACNA1D AREG GMNN OPN3 RHNO1 CAV2 RORB KLK9 FOXQ1 NCOA7 PPWD1 CHEK2 KNL1 SLC25A40 SMIM19 ZBTB14 PDZD7 WNT5A NPM3 RHOQ NDEL1 NUF2 ZNF789 NABP1 IL22RA1 SYCP2 LIN9 ALDH6A1 FABP5 MAP3K13 PHF6 XG LIPK CROCC CRB2 HLTF IKZF2 TIMELESS CCDC177 NUP43 S100PBP TRMT9B AZGP1 DSTN TSHZ1 KRT9 NRXN3 SPRY3 ZSCAN30 WDR19 OXGR1 POMK FANCA SESN2 FOXM1 EFNB3 CRIM1 ADGRG6 INPP5B CEP44 CEP135 FDCSP ESR1 S100A3 ZMAT1 P4HTM GPR68 CAP2 PRH2 ZNF641 OLFM1 PBX1 ARHGEF19 DSG4 VDR TOR4A CCNI2 SRSF8 OCIAD2 FAAP24 WDR76 POU2AF3 ZNF362 SYDE2 LAMB1 DEPDC4 PRAG1 SPIN3 TCHHL1 SPINK6 GPR78 ACAP2 KIF24 TNIK PAQR4 NT5E COPS9 CDK3 PRTFDC1 ZNF471 KIF18A LCA5L L3HYPDH GLIPR1 BARX2 MT2A NME4 STRN3 COL2A1 OTUD7A TMSB4Y SLC68A1 CENPW DCLRE1C SHMT1 CLDN16 SUOX KLK5 PPP1R3E AJAP1 SIM2 SLC7A2 PLAAT1 HACL1 NADK2 PIMREG KLK6 FEN1 RTKN ARHGEF39 LCE3D INA TCF19 HYCC1 RIMS2 CHAF1A ZNF678 PODXL2 UPF3B WDFY2 DENND1C FANCM OTUD3 LGALS3BP CKS1B HENMT1 KREMEN1 CENPQ CDK5R1 CDC6 ADAM28 DNAJC6 RNF150 FA2H GALNT13 SOX13 PRRG1 SP4 GPC3 MAP7D2 EFCAB6 SPRR2G ATP6V1C2 CATSPER2 ECE1 ARL6 TBC1D8 HELZ2 KYAT1 SCAMP5 FBXO24 KIF13A HSPB3 RAD52 STATH TPPP3 CAMK4 HMGN2 SLC35F5 NSG1 ITPKA FOXO4 MAGIX OVGP1 KCNS1 ZNF534 ADAM22 PDLIM7 FAM171A1 NRG1 SCAI POLA1 RNF32 SHISAL2A SERINC2 UGT8 ING3 OPTN HPCA ARHGAP32 RCCD1 ELL2 SIMC1 GNE KCTD11 PIAS2 ASF1B RFWD3 FOSL1 LRRIQ1 DCLRE1B KRT17 MEIOC ICAM4 CENPE LYPD5 BRCA2 CDKN1B CABLES2 SLC16A8 ARHGDIA SOX15 PPP1R14B MAP2K6 WDR62 DEPDC1 GJB2 DTL RALGAPA2 ZNF667 NFATC2IP PDE6B SLC25A42 IGSF8 MYO5A YWHAZ CENPH KCNS3 EIF4EBP3 H2BC17 FBF1 ZBTB7C PGCKA1 SHISAL1 ZNF774 AHNAK2 ALG10B MSH5 GSTCD B4GALNT3 GP1BA PXN PPP2R1B ZNF300 GABRP KIF20A PTK7 SLC29A2 GJB6 TMEM163 TFDP2 ZNF519 SUV39H1 CHCHD10 ADARB1 PCNA HEPHL1 PRSS23 MMS22L SPDYE6 PXMP2 NCK1 IFT122 NAV1 PLEKHG4 BEX2 ZNF420 SLC75A1 SGK3 GPR137C NKX2-3 DESI1 GBX2 SACK1A DEPDC5 MTHFD1L PIDD1 HCN2 WFDC12 ZNF740 STK32C FGD3 SLC31A2 ARHGAP33 GRIN1 TLCD4 ITGB3BP NCEH1 HASPIN ZNF44 FRAT1 STX3 SAPCD2 RRM1 RSPH4A ATAD2 TENM2 CDC7 NFE2 AFAP1L2 CDKN2A NOD2 HLCS BIN1 CBLN2 DCK E2F2 SGO2 CCDC39 CNOT12 LGALS7B INTS7 ABTB3 SULF2 TH ATP10D PCBD2 XKR5 PCDHGA10 THEM6 FOXD4L1 REPIN1 NEFH RPL39L DSCC1 PHF19 PTPRS ZNF507 ITPRID2 SLC26A11 PTGR3 ZNF717 CSMD1 PNCK ARHGEF16 EDNRA ZNF567 SIX4 CCL20 ZNF383 MECOM CENPC PVRIG TMEM14A ZNF692 DCP2 NSD3 PRDM6 SLC44A5 DDX3Y DSP ZBTB26 HELB ZYG11A BTNL9 BCL2L11 SRXN1 NBPF1 SPIRE2 ENHO CCNA1 ETHE1 MUC4 RIN1 EMSY GNA15 CNTRL FOXP2 TMEM200C KIF22 NR2C2AP MDC1 ABCA3 ACSS1 CCDC28B KCTD6 HCN3 HAUS8 USP27X SDR9C7 SYT12 B3GNT4 LRRCC1 TRIOBP DVL1 RANBP17 ADAMTSL4 COL4A4 KIF2A RPRD2 RAD18 RAB18 METTL4 COL9A3 SCNN1D TCIM NUPR1 TIGD3 CLDN10 KIFC3 ATG10 SLBP PARP2 SENP5 NDUFB5 ZNF595 RNF212 GLCCI1 KIF3C CERS4 STOX1 SASS6 MAN2A2 LMTK1 VSIG8 CCND1 NGF SACK1E HP1BP3 TMPRSS2 DOC2B ARB2A SAMD12 SLC5A10 MYNN CEP120 OSBPL5 SYP SPRYD7 ZNF765 BZW1 DUSP2 PLK2 ZHX3 STOX2 ZNF644 UBASH3B CDC45 ZBED8 REPS2 MYCN LAMC2 CENPM SH2D5 WDR48 CP ZNF721 KIF2C PCDHGA4 ZNF674 CFAP251 CSPG4 CENPF MYH14 ACAT2 WNK3 SPDYE8 DCAKD CHD6 RFC1 ZBTB21 EFS ABHD3 TNKS SLC37A2 CCDC18 RNF149 KLHL35 PLCD4 CPEB1 POLQ DNMT3B ACSL6 IQCC APOBEC3D ZNF10 RACGAP1 DCBLD1 ST14 PLEC HIF1A C8G NEK2 RNF44 PLPP3 KIF1C MARK4 CDCA8 KDM5D CAB39 CDH3 FAM24B CCDC34 TNFRSF12A PAFAH1B3 NOX5 BOLA1 DUSP7 ZNF232 LIMD2 SLC39A2 YBX2 SSBP2 SCPEP1 EZH2 FAM25A PSTK WDTC1 POLE DUSP6 KLHL24 PLA2G6 HOXD11 VSIG10L KRT6B CDH24 GINS3 SPOCD1 FRK CCDC77 SYNGR1 PRXL2A UHRF1 S100A12 IFFO2 MEAK7 DCAF16 XRCC2 GINS1 NLGN4Y PDXP SLC35F2 HSF4 PRPS2 LIN52 UBE2F MYO5C LYNX1 AKNA PROCR BLM SLC29A4 UBE2V1 LMO4 DSCAM MTSS1 C1QTNF2 ZNF184 SLC35F3 KANSL2 JPH1 SETMAR FAM227B FHOD1 RBBP8 LCA5 ADCY5 ZNF599 CYP2S1 APOBEC3H ZNF473 RALB NEURL1B AGPAT2 BRD3 HACD1 TSC22D2 ACBD7 SMIM11 ZNF331 ASRGL1 NUSAP1 ZNF77 ENPP5 CPTP DLX2 ABCA13 FBXL2 SESN3 SPDYA GK3 TNFRSF11A CAVIN3 CEP97 CDA TMSB15A FNDC4 KIF20B CARF TNRC6C DLGAP4 KLK11 CDC25C NR3C2 EREG THAP9 PLS3 ZNF700 ASTE1 KCNJ15 AKAP1 TTF1 SEMA6B CEP72 RAB11FIP5 DSC1 GPATCH11 HMSD CXCL5 RAB42 MAGI3 SRM RNASEH2A FAF1 UBXN11 ECI2 HPDL IFI27 ZNF227 BBOX1 NSL1 TBX1 CCHCR1 KAT6B AMY2B NPM2 IGSF10 ZNF141 C1orf115 ABHD17C MLF1 CCDC86 SLC25A35 MSL2 DLX1 DDX11 ABCC2 KCNK6 ACOT11 SLC35G2 ZNF559 CDSN COL17A1 ZNF879 ZXDC TPD52 KPRP LY6G6C ZNF177 RBBP8NL SAP30L ALDH1A1 YAP1 ARSG C6orf15 KHDC1L ZNF596 ARHGAP11A CDK2 NUTF2 KCNG3 DMKN CAMK2N1 KHK ALS2CL AKR7A3 GINS2 HPF1 CLDN15 MRAP2 PCLO MYLIP CCDC171 YIF1A SLFN11 CCDC106 CCDC146 DBR1 PCDHB9 CASP8AP2 AURKB DNA2 KCNH4 RDM1 INPP5F MACF1 C2CD5 SMIM3 SUZ12 USF3 TICRR KBTBD12 STK17A DHRS3 SH2D3A CCDC9B ARG1 BCL2 ZFAT SLC9A2 PRIM1 OLFM2 SLC51A PANX1 TBC1D16 THOC3 ISG15 MPP2 ABCA12 C5orf34 ACTR1B SNRNP48 RAD1 SPTLC3 ELOVL1 CXCR1 ZNF354B ARHGAP26 FKBP9 ZNF875 MYD88 NRIP3 ZNF180 CALM1 ZNF530 TNS4 MPZL3 PLXDC2 CYP26B1 TP53 RNF5 SEMA4C PSEN2 SMTN ST3GAL4 GFOD1 PDLIM2 PYGL TMC4 RRAGB DAAM1 EFCAB7 BRCA1 C18orf54 CCDC150 PKIA PDF BUB1B SLC52A1 NOS2 BRICD5 ZNF397 PCP4L1 CUZD1 USP51 FANCL TMEM143 SPIDR TBCCD1 SRPX POTEE PCYOX1L PSD3 MYH10 SLC45A4 PKDREJ VCAM1 TMEM52 KIAA1328 PNP DPF1 CCDC157 SLITRK6 BASP1 GUK1 RBBP4 MCM7 AGPAT4 JRK TMEM106C PSPC1 TMEM86B MFSD2A ALG10 DNAAF5 HIRIP3 AP3M2 SLC45A3 ZNF114 SLC16A1 TFR2 PAX9 ISM2 KCNJ14 PARD6A OSBPL7 TFCP2L1 HSPA12A SLC27A5 REEP3 POU4F1 CIART MATCAP1 TIFA ACVR2B PIK3R3 INF2 EDARADD BLTP3A ENTPD4 SYT17 NAV3 C20orf96 DSE DNAJC9 VEGFC CMTM1 ANKRD6 KLK14 ANKHD1 SLFN13 FLRT2 MCM5 DEPDC1B SLF2 GCHFR DDX10 STAT5A CENPI ETV6 EAF2 SLC35E2B SOWAHC SLC6A11 ZNF230 CCDC138 FZD9 POLR2H ACYP1 MT1G RRP12 ZNF248 PCCB CYP27C1 AGAP5 TMTC2 DSG1 DEK ATF3 DMRTA1 KLHL23 L3MBTL4 ENPP4 NEURL1 ZNF266 ACER1 MYB CAVIN1 MTERF2 CLIC3 KRT79 SQLE SBDS FEZ1 AGPAT5 SCML2 KCNE3 EIF4A2 TEX9 THEM5 LGALS7 LMNB1 ZNF713 ATP8B1 MYO1B ZBED2 YPEL1 UCP2 SFXN3 PHF8 CYP4X1 TAF1D EFCAB13 U2AF1L4 INHA CDKL3 COL13A1 PLAU MAPDA TK1 PITX3 EHHADH ANXA2 CLIC6 DRAP1 TTPAL MCPH1 CSPG5 PTPN6 OTULINL RNFT2 SLC2A9 ZYX WFDC2 EXT2 NUP210 SEMA6A ILDR1 IGFL3 EXOSC5 USP43 PNPLA1 GCDH MICALL1 FMO4 TLR1 SGK1 TMEM150C CEP128 SENP7 KLF11 TICAM2 SLC16A14 ACTMAP PLK4 C3orf70 KLK12 CEP162 MICAL2 BAIAP2 AP3B2 RHOD CHRFAM7A PJVK CALD1 MCCC1 USB1 SP100 KRT6C MMP17 ARHGAP11B PHLDA1 ZKSCAN3 WWC2 LMLN CDKN2C RRM2 PER3 CTNNBIP1 CCDC125 BRD8 LCE3E HAUS4 MAMDC4 RSRP1 WDPCP MAP4K4 SPC25 SLC3A2 CD200 SLC7A8 WDR5B SERPINI1 F2RL1 CHADL CHST2 WDHD1 RPS6KB2 STRC BICDL1 CEL PLCD3 CENPO LPAR6 SENP1 MYO3A PPP2R2C TSPAN10 CCL19 GRK4 NIPAL4 RFLNB TWIST2 C1QTNF6 LFNG ELAC1 DZANK1 IL24 THSD1 NBPF3 NFASC PRMT2 KCNMB3 RBBP9 PIGN KRTDAP FAM161B NCLN NIPAL1 NRL FAM13B PC ZBTB8A LTBP1 TRIB3 EML1 KRT75 RAD54L HMCES GGT7 ZHX2 GLS2 ESR2 SMPDL3B ZCWPW1 TGFBI RIPPLY3 PRKX TMEM158 FAM120C KEL GTPBP8 MARVELD1 FAM156A TEX30 NNMT RPS6KL1 XRCC1 LRRC8E HDAC6 LAD1 MRNIP NLRX1 MTMR1 POLR3G CBLN1 MFAP2 F8 TONSL MSI2 WNT3 ARFGEF3 ZNF711 CNTLN CRCT1 BPIFC DLG3 HPS3 CCNA2 CXCR2
Column: srep24927-s2.xls-tp53-wild_HPV_vs_HPV--gene_symbol
Caption: Supplementary Table S1

Genes (1019): LIME1 DDAH1 HEYL P4HA3 CIITA IGF1 MXD1 KIT ZNF711 CDH11 HACD3 DDX60L CYTIP CD96 LCE3D APOBEC3G SPICE1 SFRP2 CEP170 EYA2 S1PR4 LAMA3 PTN GOLIM4 BANK1 P4HA1 CD8A EMILIN1 SMPDL3B ADAM12 ADGRG5 NUAK1 LTBP2 BMERB1 FUT7 MITF PRKD1 PKP3 RHOD FERMT3 TFRC SELPLG LRCH2 LRRC4B GDPD3 XAF1 TRAM2 GPRIN3 EVI2A ADTRP RASAL3 POU2AF1 IGFLR1 CERCAM ADAMTS6 NTRK2 CLEC11A CACNA1C PBX1 SLAMF1 HIC1 LCP1 SCIN IFI44 RAB39B CLDN7 SARM1 SLC27A4 BEX4 CSMD2 CALHM6 MARVELD1 NRCAM NREP CENPF CSGALNACT2 IQGAP3 CAV1 CXCL11 PVRIG GTF2IRD2 RDH16 KLC3 SP110 ADAMTS12 RUNDC3A PDE1A CYP4X1 DDX60 BGN CCL19 ZNF831 RGS20 MEIS3 PLBD2 CXCR4 MMP16 GLI2 GBP1 SIGLEC9 EREG HLA-C RASSF8 PTGER3 S100B EHD2 PRNP GZMA FKBP14 SHISA2 DMTN MAP4K1 APOD LAIR1 SAMD10 STAT4 HHEX TMEM150C ITGA4 FCGR1A CILP RAB10 PDLIM7 CCDC88A FADS2 RAB23 PRF1 CHPT1 PRKCB MYEF2 CDC6 CYP27B1 ABCA13 FAM221A HUNK ZNF484 MXRA8 CEP152 SIRPG ZNF253 ADAMTS14 VEGFC GPC6 IRF4 FN1 SLC25A53 TBXA2R CEP290 AKAP5 TNS2 ZC3H12D IPO9 FMO5 KCNC3 KLRB1 PPP2R2C CBS ARSI NFE2 ICOS LAMA4 ST8SIA4 TGM1 GLIS3 C1orf116 TMEM26 SCML2 ACAN CXCR3 BIN2 IL12RB1 VCAM1 CRTAM ACTN1 EPCAM AKR1C1 OVOL1 GLI3 PLXND1 RAB11A PALM CERS3 ELF3 HLA-B LIF FYB1 PCDH7 TNFRSF12A KLK5 SPRY2 TSPAN10 JMJD7-PLA2G4B TAP1 ST3GAL4 MDK SPOCK1 NRP1 GCNT2 LILRB1 C2orf15 ECT2 TRAPPC6A C1orf115 ISG15 TMEM119 SBK1 SLAMF6 FOXS1 KLRK1 COL5A2 CYBB WFDC2 IL16 PTPRCAP CCR6 TXNDC16 KIF15 MX2 DLX3 USP2 DEFB1 PDE9A CSTB STRIP2 PDZK1IP1 SPRR1A PLAC9 KLF15 IGSF9 KCNK6 SULF1 MFRP ALMS1 SVIP RAB38 LRRC17 MICAL2 TIPE3 CD180 GPRIN1 ASPM KRT16 PLEKHG4 CORO1A MXRA5 RFTN1 ITPR2 PIEZO2 TNFSF4 CA2 VCAN JAKMIP1 CNTNAP1 TNFRSF4 IQCB1 MAGED4B FANCI ARB2A DOCK10 P2RY8 COL11A1 CD27 S100A12 PPARG LAT CDK14 MANSC1 PGM2L1 KLHDC8A SCARF2 AIM2 RGMA KCNE4 BTLA KRT15 GNAZ HFE EVPL TUBB6 HEPH GMPS CD3D GRAP2 SLC29A4 CNTRL GJB2 OLFML2B IL34 FAM78A LRRCC1 TACSTD2 OLFM1 SELENBP1 PCOLCE CHSY3 PCED1B GPR39 KIF13B REEP2 CRYBG2 SIDT1 PSTPIP1 LYL1 TLR8 ST8SIA2 COL6A2 TBC1D10C APLN WSCD1 ZNF671 CLTB CPZ ADRA2B CERKL CEACAM19 CD28 TMEM229B PLD6 CPXM1 NIBAN2 CYP27C1 ALDH3B1 TNFAIP6 PI3 ARHGAP15 CXCL9 ADAMTSL4 RUMY1 GGT5 AFF3 LOXL1 P4HTM RAB31 PML KRT14 DOCK2 GJA1 CD247 SERP2 FOXP3 SMARCD3 SFRP4 SV2A SPEF2 HLA-DPA1 CD7 IRF8 CLIC6 CLDN11 CX3CR1 ABCB1 ITM2A ADAMTS2 C1orf216 COL24A1 ABI3BP ABCC5 AMOT CCDC120 CHI3L2 ESRP2 SUSD4 NOX4 ACTL6A FAM107A CD1C CXCR6 PARVG LAPTM5 MAP2K6 MS4A7 FHOD1 FAM171A1 COL6A3 RGS4 ST6GALNAC5 INMT DOK2 IL32 ABCA3 CSTA BLM NTM CD79A FRZB IL21R SACK1A BUB1B CHL1 SPN ELAVL2 CXCL12 EPGN P3H1 DCLK1 TOR4A TFR2 ELOVL2 GULP1 HNMT CDH3 MEST CD48 SPTLC3 COL16A1 HEY1 CLU HLA-DQA2 SPARC NRXN3 NCKAP1L CD300A JAK3 RUBCNL PTPN22 ZAP70 LTB ZNF415 SPAG5 HLA-A FGF14 CD22 THSD1 LYZ APBB1 CD3E CALU GZMK TGM5 ETV7 DHRS1 TLR9 SAMD5 FOXE1 SPRR2D WIPF1 CMKLR1 CAMSAP3 TYMP PCDHGC5 CRABP2 UBE2T SOX21 ZNF281 SLC25A40 SPRR1B TSPOAP1 TIPE2 IFIH1 CXCL13 FNDC1 SSTR2 NEK6 PITX1 HCLS1 RASGRF2 PREX1 F10 MMS22L ARHGAP25 ULBP1 ATG9B BRCA2 RAB25 CD1E SERPINB1 GPR18 MYO1B C16orf54 ARHGEF26 LRIG1 POGLUT2 CD37 PINK1 RHOH CFP KLF2 DCHS1 SOX11 UBASH3A SERTAD4 PPM1L RAB33A FSTL3 CHST2 COL8A1 GYPC BNC1 NOVA2 HLF COL12A1 ADRB2 SIGLEC10 GLS2 SULT2B1 PGD CAPS ST3GAL2 SLC24A3 SARDH CLEC3B PYGL ITPKC ARHGEF25 KLK7 MGAT3 TRIM2 SMC2 NPDC1 GAB3 GJD3 UCHL1 NEIL1 CD52 TMEM40 ZNF185 DBF4 SH3TC2 WDFY4 TMPRSS11D ACADM VGLL3 PPP1R16B TSPYL5 LPAR3 TAGAP PAQR8 LAT2 ITGA11 TIGIT CHST7 DPT TMEM163 ANKRD6 KLK9 NEK2 CD8B S100A9 CXCL10 CST7 RUMY2 TRANK1 LLGL2 TMEM263 COLGALT2 PYHIN1 FKBP10 PTGDS CPA4 CXCR5 TOP2A SPRR2A DEPTOR POSTN SP4 MMP25 GALNT6 CD53 PTPN7 CREB3L4 UBL3 SLC2A10 PTPRN ALDH1A1 NKAPL PRKN CD300LF ZNF709 TGFB1I1 PLIN3 GAMT CD2 BEND7 FPR3 WNT7A CMTM1 DSG2 SLFN12L DPY19L1 TASL FOXA1 ISLR EDA2R PARP12 COL6A1 IL22RA1 PODNL1 AREG GPX8 MGAT4A GBP4 GXYLT2 DIO2 TGFB3 SETMAR IRF1 ARFGEF3 PSMB9 TRAF3IP3 COL1A1 ZBTB7C WNT2 CRCT1 MSH2 CABLES2 MCF2L LCP2 CIT SELL PCYT1B CCL5 ADAMTS4 ZNF469 BEND6 CEP70 TUBB2B CNPY4 TMEM154 GASK1B PLEK2 SDR9C7 TNFSF13B PLLP ID4 SCG2 TWIST1 GPRASP1 SLC47A1 PYCR1 COL17A1 SKAP1 OASL PDGFD IL18 SH2D5 GPD1L FLRT3 ATAD5 ZDHHC2 ZNF853 KDELR3 PEG3 SIX4 LRP12 MAN1C1 KLK8 RASGRP3 ZMAT1 SLC16A11 NR3C2 GUCY1B1 PIM2 TMEM156 RASL11A PRELID2 GNGT2 PLAAT1 ZNF697 NUF2 LRRC15 TMEFF1 IDO1 PIK3CD NBEA LIMD2 ADAM28 KIAA0825 COL5A1 MSH6 CNFN HLA-DMB PXYLP1 TRIM45 SYT17 OTULINL S100A8 AKT3 RAPGEFL1 DMKN MMD TNFRSF1B INSYN1 ZNF737 KRT6B ARSG KCNMB3 PIK3R6 GPR137C GPR65 CD6 SIT1 GPX2 GLT8D2 THBS2 TMEM98 PRC1 PTGFR TNFRSF9 IGFBP5 LMOD1 THY1 AEBP1 COL3A1 FARP1 KRT9 P3H3 SCN1B GIMAP2 CTLA4 HVCN1 RAG1 IL1RN COTL1 ALDH3A1 SAXO6 RSRC1 TLE2 HSD11B2 CARMIL2 SAMSN1 SOX2 SNX20 SDCBP2 GZMH NCF2 ARSB GPR68 LCK GASK1A SPRR3 LAG3 TRPV2 PKDCC CLEC10A ITK C6orf132 TCEAL7 CGREF1 INPP1 WAS ANXA3 ZNF626 CTSK PAQR5 CLEC4A RASSF2 ICA1 ITPKA TICRR SIRPA SLC16A4 SCNN1D TLR3 MLPH CCN5 WDR86 SUSD3 CYSRT1 HTR7 PRR5L EPS8L2 LAMC1 PGM5 EDNRA SPRR2G SPOCK2 GALNT10 ZNF880 GRAP TBX21 SAMD9L VAV3 DACT1 FN3K LAX1 PPP4R4 PARM1 GGTA1 IFI27 TNS3 DZIP1 MPHOSPH9 BEX2 SNED1 RAB3B CAVIN2 LYPD6B FRAS1 STAT1 PIMREG DVL1 NKG7 IFI30 B2M C1S ATP8A1 EPHX1 ABCA9 BAIAP2L2 GLB1L2 ZNF429 TSPAN12 PXN CARD10 SLC6A8 PTPDC1 NPL PLK2 PTPRC CD4 CDON ITGA3 SBSPON CALD1 LGI3 CALHM5 GAS7 FBLIM1 TNIK CLSTN3 MMP2 EDIL3 ADAM23 ORAI2 PLAC8 PXDN HAVCR2 LY9 FAM13C EEPD1 AKNA LONRF1 MSN AMY2B KIF26B SH2D1A GALNT16 CHST14 C1QTNF3 RHOBTB1 IL1A GFRA1 MYB IQCN HIP1 ADAMTS7 SLA2 GZMM SPARCL1 AOAH PAMR1 RALGPS1 FAM161A COL10A1 UBD PLN FBN1 FUT2 MATN3 MOB3B DACT3 MECOM SLC16A14 C19orf33 GPSM3 MCM7 BCL2 FRY PRKAR2B PIGR MROH6 TIFAB ABHD11 MALL CDA S100A16 DUOXA2 CAVIN1 FMO1 PDCD1 ICA1L CKS2 RAD54B FUT3 POU3F1 PTPRJ TSSK6 MFAP4 RBPMS CCR5 CD86 FGF7 IRF7 CACNA2D2 TMT1A CLIC5 CTSG GPNMB TOM1 B4GALT4 NUSAP1 ZSCAN18 LTA CNTLN MGP BAG2 SLC9A2 SAMD13 PDE3A CEL IGFBP7 SCARA5 CACNB1 ARHGAP9 ACAP1 AGTRAP ATP6V0E2 RAI2 ASPN CST6 MEX3B COL1A2 EVI2B SCAMP5 SLC27A2 PTGIS FUT8 S100A7A CCNJL SASH3 TICAM2 ANXA2R FREM1 PDZRN3 NLRC3 ARHGAP30 SLC7A7 COCH TSPAN18 PLOD3 ITGAL CALML3 IL10RA PLCB2 TIGD3 NRROS CPXM2 RASA3 TRIM59 CTHRC1 TTYH2 CD200R1 ELN GNLY LGI2 ACOT7 SPRR2B IL2RG NYAP1 GSDME SDC2 KLHL35 STARD13 DNM1 SLC38A5 TFEC ACADSB ADAMDEC1 TNFRSF19 LAMC2 F2R POU2AF3 VASH2 TENT5B CLEC7A P2RY10 RRAGD DERL3 BTK IKZF1 CDH6 CD3G ADCY5 IL2RB SLC13A3 DUOXA1 ZNF43 MYH11 TOPBP1 C18orf54 SOD3 ALPK2 ANK2 ARNT2 TNS4 MYO1F RCN3 GNG7 SLA SNTB1 RARB IPCEF1 ZFP82 PIK3CG CHST1 EPSTI1 LUM REPIN1 TUBA4A PM20D2 LIN9 MYO5C NID2 CDSN PRELP RPP25 FAP GPR171 GIPC1
Column: srep24927-s3.xls-tp53_cdkn2a-mut_HPV--Gene
Caption: Supplementary Table S2

Genes (922): SBK1 DOCK10 CRISPLD2 TMEM200A PLEK2 COQ8A BASP1 FSCN1 APBB1 CDCA7 SKA3 GIPC3 SLC16A7 ITGA3 BNC1 ANTXR2 DACT1 IL2RG COL5A2 GFPT2 HCLS1 CD53 DCLK1 TGFBR3 SARM1 PDGFRB LAT2 CYTH4 PRKAR2B CNKSR3 KDELR3 ADAMTS4 TLR8 DOK2 KIT TRAIP LAG3 PIM2 SKAP1 FERMT3 AMIGO2 FGF7 LLGL2 CD7 BMP8A IL17RB FYCO1 KNSTRN CAP2 KCNE4 GALNT10 LAT TGFB1I1 PTPRC CALHM5 COL5A3 ZNF418 TMEM92 CLDN11 TMEM98 CD300A CTSZ CCDC69 SASS6 LAD1 DSCC1 SYTL4 CD79A FIGNL1 ACAP1 CST3 CD22 PCDH1 TWIST1 POSTN MAP2K6 CCNB2 AGT HSPB7 CKM AREG RAD51 FHOD1 CD96 EMCN CDC20 CD200R1 SPOCD1 ZAP70 CXCL12 CD48 FRY MAD2L1 TAP1 FUT8 TOM1 PTCH2 GJA1 IGSF6 SIRPB2 HLF IGF1 P4HA3 NKAPL PGM5 MMP14 EMILIN1 GNAZ VCAM1 COL6A2 ITGA11 ITGAM LMOD1 CCN4 HSPB6 SNED1 TRAF3IP3 ALDH1A1 ATP1A2 FIGNL2 CST7 GGT5 TMEM97 CXCR4 KIF14 TUBB6 LAMB3 CCR5 INHBA PIK3R6 PARPBP SMIM3 C1QTNF3 COL1A1 KIF22 WNK2 ALPK3 BUB1B CCR7 LGI2 ELOVL2 PRKD1 MMP11 CMYA5 IL21R TBXA2R CD4 PKNOX2 PPM1L FEN1 HEPH ADAM23 JPH2 ZBTB47 DEPDC7 HCK CCNA2 CD6 VAV2 CFP HNMT ASPM LPAR3 SKP2 TNFRSF9 S100A1 TRIP13 BORA ID4 CD2 LILRA6 IL2RA SLC6A17 GALNT16 HROB ACACB COL18A1 CMKLR1 SLA2 TIGD3 TNFAIP6 RAD54B CACNA1C COCH ORC6 CYP27B1 HAVCR2 PTPRCAP VGLL3 SLC41A2 WDFY4 IQCC ANK2 TMEM150C P2RY10 TMEM156 SLFN12L UCP3 CERCAM ADCY2 HHIPL1 DACT3 GLS2 ERBB3 BLM PXN IL2RB GPRIN3 SLC25A53 FEZ1 LCK ADAM19 LILRB1 IL10RA CENPL GUCY1B1 P2RY8 KLHL23 COL6A1 PRC1 SFRP4 FYN ENPP4 MFAP4 HLA-DQA2 CARD10 MEI1 ARHGAP15 RNF180 ACADSB AUNIP AKNA PDE3A ITGB4 IGSF9 CD8A TESPA1 TNS2 TMEM26 CCR6 ZNF671 REPIN1 COL1A2 LHFPL2 CGN SFXN3 GPRASP1 GMPR EXO1 IL34 TRIM2 PRSS23 SPIB NRP1 PCDHGA9 ZWINT BCL6B EVA1A SH3BGRL2 TXLNB COLGALT2 SH2B3 GPR171 PIF1 AKAP6 WSCD1 COL8A1 TFEC SHANK1 CACNB1 ANP32E ARSG RGS20 CD84 FBN1 GULP1 PTGDS PTN NID1 FMNL1 STARD13 SYNPO2 RSPO3 KLRD1 ITGAX SMARCD3 GLIPR1 TIPIN SIRPB1 ADAMTS2 CHN1 NCAPG MITF BEAN1 RASGRF2 EVI2A SLAMF7 ELN CCL14 FABP3 CD247 SASH3 TGFB3 ACP5 MYCN SDC2 PIK3R5 GAS7 PLVAP LILRB2 ZBTB7C LILRB3 PLA2G7 CDH11 AFAP1L1 POLE2 FXYD1 PLAC8 SGO2 MXRA5 NUSAP1 CLEC11A LYZ GBP4 ITGA4 KIF26B KPNA2 PSMB9 KALRN SYNDIG1 FGFBP3 CACNA2D2 CD37 CACNA2D3 CDH2 PRKN RETREG1 MUSTN1 FRZB DDAH2 ALS2CL ME3 AKAP5 CGNL1 TSPAN18 PADI2 TNNT3 IPCEF1 PTGER3 DYSF CIITA SIGLEC1 PLXND1 ITGA6 GPR65 BUB1 COL10A1 RUMY2 GZMA MMP9 SIRPA PLEK CD300LF AEBP1 HHEX EDA2R TLL1 CYBB ADORA2A COL17A1 CDC25A IFI30 WAS EOMES IRF1 PDE1A SCNN1A GSDME RFTN1 PCDHGC3 MEOX2 PLCB2 RCOR2 ST6GALNAC1 RUMY4 COL15A1 HSPG2 NCAM1 PDLIM7 SLC16A4 ABI3BP EDIL3 IRF4 CCDC150 KIF15 ALPK2 SIGLEC10 SLC15A3 ZNF135 RBPMS TMT1A SLC6A8 TBC1D10C PCDH12 NUF2 MSC KANK4 MGAT4A PKP3 MYO5B NDNF SATB1 FJX1 NID2 EPCAM SLC47A1 ARHGEF10L PRDM8 DCHS1 SYPL2 LAMC2 DPT SPARCL1 FOXA1 GPC3 HEY1 GIMAP2 RASAL3 SH2D5 PIK3CG SLC7A5 BIN2 TIPE2 ST3GAL2 CD27 S1PR4 SOX11 DDIAS GPD1L GRAP2 WDR86 ARNT2 MYO5C FANCI INF2 PNCK ADAMTS7 MACC1 ELF3 S100A10 ARHGAP25 TMTC2 PKDCC CYP4X1 OXER1 ATP6V0D2 SLAIN1 NCAPH STK10 AVPR2 L3MBTL4 FCGR3A SP140 FIRRM ARB2A GREM1 CCL18 COL5A1 SH3PXD2B ACVR1 LMO4 ENPEP ARHGAP11A SPN ABCA3 MAP4K1 CKS1B LYL1 PBX1 TTK KIF4A TCAP ZDHHC2 MTFR2 ZNF469 ISLR TICRR IL16 CAV1 GNGT2 SYNGR1 GGT6 GYPC DIO2 LAMP5 ADAM28 SYDE1 TNNC2 P3H1 ADAMTS12 FGFBP1 ADAMTS6 IL18BP CES3 RUBCNL TPX2 KAT2B ATP2A1 CHST11 BTK NTM TCEAL7 SLC7A7 PYGL C5AR1 HUNK THY1 DOCK2 HLA-DPA1 ARSB THSD1 ASPN ATP8A1 CEL MMP2 TGFBI HJURP CCL2 SYNC BGN TSPAN12 ASAH1 NOX4 LDB3 BMP1 OIP5 ESRP2 POU2AF3 FHL1 SORT1 HLA-DOB MAML3 FANCD2 MFRP EVI2B HEYL CEMIP2 TOR4A CCL19 DOK3 ARHGAP9 GJD3 PDK4 ASB14 FAP PPARG CLEC3B HRC ATOH8 HTRA3 ARHGAP20 CDCA8 EIF4E3 SUSD3 PDGFD NIPA1 SNTB1 HLA-DMB KATNAL2 UBD TLR10 LOX ROR2 GNG7 NCKAP1L MRAP2 CHST15 UBASH3A RAB42 SRGN CD180 SH3BGR TESC IGSF10 MYLK3 ARK2C FN1 UBE2T NCAPD2 P4HTM VEGFC LAPTM5 AURKA CBX7 TMOD1 UBE2C MYO1F KCNJ11 CYP27A1 CALD1 SLC16A14 APOD NREP KIF23 LPL CORO1A KLHL31 PLAC9 LAX1 ENTREP1 ABCB1 ITGB2 APOE EME1 ARSI SLC8A1 NLRC3 LIG1 MYH11 CDC6 RHOD EDNRA SCN1B ADGRD1 MCF2L GASK1B TOP2A RAI2 HTR2B SPC25 FMO2 SOX4 COL11A1 NR3C2 CLMP KCNJ8 KHDRBS3 NFAM1 CD248 FCER1G TSHZ3 GZMB KIF2C LCP2 COL24A1 TNIK SLAMF1 CHSY3 TNXB CD200 POU6F1 ACKR1 MS4A7 APOBEC3H PCOLCE SIGLEC9 EEF1A2 RAPGEF3 CRTAC1 LAIR1 SETMAR RPP25 C2 C1S LAMA3 THBS2 LONRF1 VCAN FAM78A ENO3 BMERB1 TAGAP TNS1 FLNC PRKCB MAN1C1 APPL1 WNT2 MYOM1 SLA LGALS1 MYOZ3 GBP1 ITGA1 CENPA PRELP DIRAS3 FOXS1 SELL TNFSF4 CLIC5 ZDHHC13 PARVG TMEM204 GGTA1 KCND2 RASGRP3 NCF1 MYB PLS1 SORBS1 KLF9 AMOT PLPP4 ITGAL SIRPG HSH2D TRPV2 PRUNE2 NRROS GLIS3 CAPN3 RGS11 TNS3 P2RX6 TBX21 SELP RASSF2 ADPRHL1 CAMSAP3 SELENOP PVRIG FOXP3 BICC1 PMEPA1 AXL COL6A3 FAM171A1 DEPDC1B MICAL2 ADCY6 BMF GXYLT2 CD3E SELPLG TEDC2 MUC20 MGAT3 MMP28 RNASE2 SHISAL1 LIMD2 FUT7 CLEC10A PPP1R16B PIK3R3 WIPF1 CD52 CRACD MMP16 RAPGEFL1 GLB1L2 PCLAF NTRK2 DNA2 CPZ SPARC PARM1 KLF2 SVIP CXCL9 RAB25 IQCN LRRC15 MYOM2 ZNF711 IGFBP5 MAST1 POPDC2 SPOCK2 SLAMF6 SNX20 KLRB1 OLFML2B SCG5 GPR18 FANCB SULF1 IGFBP7 RARB RAD51AP1 SLC39A4 GLT8D2 SLAMF8 COX7A1 ADGRA2 CLIC6 ABLIM3 MMP13 SERPINB6 GAB3 LRIG1 TICAM2 ERCC6L MYO1B CSGALNACT2 HSPB2 MXRA8 RDH5 FAM13C NEK2 CCR1 RNF150 SCARF2 ZNF853 GKAP1 LOXL3 TNNI2 CDK1 CTHRC1 LILRB4 GPC6 TROAP EPHB6 MCM10 COL3A1 CYTIP CD3D TLE2 SCG2 SGO1 BRI3BP GALNT17 NUP62CL CMTM3 PREX1 CPXM2 NT5E PDZRN3 KCTD17 CCN5 CDCA3 ABCC5 ADAM12 HK3 CTSK CXCR6 IL1A BRMS1 CILP SEMA3G CTSL GATM TBX6 SIGLEC5 GPSM3 EYA2 FAM174B PRR16 FPR3 MGP CD86 ADAMTSL3 GPX8 GPR39 LIMCH1 LAMA4 JAK3 TLR5 ITM2A RAB33A RHOBTB1 IRF8 PODNL1 CPXM1 ETS1 TTPAL DLGAP5 CAMK2B C1QTNF6 MSR1 NKG7 RUMY1 RERG IGFLR1 C19orf38 CHDH APOC1 AKR7A3 SOD3 GCHFR LRRC17 IKZF1 ADAMTS14 PXYLP1 ICA1L BMP2 RHOH SUSD4 ARHGAP30 NOVA2 SFRP2 PTPN7 BCL2L12 IZUMO4 PILRA TNFRSF1B BCL2 SHISA2 ZWILCH HIC1 RRAGD GLIS1 BIRC5 FMNL3 SNX9 HVCN1 PTX3 CHPT1 PTPN22 KLHL6 SYTL1 ACHE ISLR2 FCGR2A RAD54L CCL5 PLXNC1 ZMAT1 GUCY1A2 ANKRD6 TMEM119
Column: srep24927-s3.xls-tp53-mut_HPV--Gene
Caption: Supplementary Table S2

Paper: PMC4842993 (part 2 of 3)
